Paper: PMC7831294
Gene lists read by software from the paper's tables and supplementary files (Rummagene). Names were converted to human gene symbols, whatever the organism studied; row order is not kept.

Column: biomedicines-09-00088.nxml--Genes
Caption: RNA extraction and quantitative reverse transcription-PCR (qRT-PCR) using the primers and probes listed in **Table A3**  Primers for qRT-PCR/qPCRPanEVRProbehGAPDHSCARB2PSGL-1CARDAFNeonatal Fc receptorPVRICAM-5IP-10MCP-1RANTESTNF-αIFNλ 2/3CXCL11IFI44LUSP18IFIT3HERC5
Genes (13): CCL2, CCL5, CD55, CXCL10, CXCL11, HERC5, ICAM5, IFI44L, IFIT3, PVR, SCARB2, SELPLG, USP18
